Paper: PMC10253474
Gene lists read by software from the paper's tables and supplementary files (Rummagene). Names were converted to human gene symbols, whatever the organism studied; row order is not kept.

Column: jcm-12-03713.pdf-2-Genes
Genes (10): ADA, BRCA1, CD28, CXCR2, CXCR4, HMOX1, IL10, IL1RN, ISG15, ITGB2

Column: jcm-12-03713.pdf-3-Genes
Genes (11): FASLG, MYD88, NFE2L2, NFKB1, NFKBIA, STAT1, STAT3, STXBP2, TIRAP, TNFRSF11A, USP18
